Paper: PMC10690143 (part 2 of 3)
Gene lists read by software from the paper's tables and supplementary files (Rummagene). Names were converted to human gene symbols, whatever the organism studied; row order is not kept.

Column: ccr-23-1122_supp_table_2_suppst2.xlsx-Meta-analysis-Supp_Table_2_ATM_co-mutation_enrichment_analysis
Caption: Supp Table 2. ATM co-mutation enrichment analysis, in meta-analysis and within individual cohorts  Click here for additional data file
Genes (667): ABCB11, ABL1, ABRAXAS1, ACVR1, AGO2, AKT1, AKT2, AKT3, ALK, ALOX12B, AMER1, ANKRD11, APC, AR, ARAF, ARHGAP35, ARHGEF12, ARID1A, ARID1B, ARID2, ARID5B, ASXL1, ASXL2, ATR, ATRX, AURKA, AURKB, AXIN1, AXIN2, AXL, B2M, BABAM1, BABAM2, BAP1, BARD1, BBC3, BCL10, BCL11B, BCL2, BCL2L1, BCL2L11, BCL2L12, BCL6, BCOR, BCORL1, BIRC3, BLM, BMPR1A, BRAF, BRCA1, BRCA2, BRCC3, BRD3, BRD4, BRIP1, BTK, BUB1B, CADM2, CALR, CAMK1, CARD11, CARM1, CASP8, CBFA2T3, CBFB, CBL, CBLB, CCND1, CCND2, CCND3, CCNE1, CCNQ, CD274, CD276, CD58, CD79A, CD79B, CDC42, CDC73, CDH1, CDH4, CDK1, CDK12, CDK2, CDK4, CDK5, CDK6, CDK8, CDK9, CDKN1A, CDKN1B, CDKN1C, CDKN2A, CDKN2B, CDKN2C, CEBPA, CENPA, CHEK1, CHEK2, CIC, CIITA, COL7A1, COP1, CREBBP, CRKL, CRLF2, CRTC1, CRTC2, CSDE1, CSF1R, CSF3R, CTCF, CTLA4, CTNNA1, CTNNB1, CUL3, CUX1, CXCR4, CYLD, CYSLTR2, DAXX, DCLRE1C, DCUN1D1, DDB1, DDB2, DDR2, DEPDC5, DICER1, DIS3, DIS3L2, DKC1, DMC1, DMD, DNAJB1, DNMT1, DNMT3A, DNMT3B, DOCK8, DOT1L, DROSHA, DUSP4, E2F3, EED, EGFR, EGLN1, EIF1AX, EIF4A2, EIF4E, ELANE, ELF3, ELOC, EME1, ENG, EP300, EPAS1, EPCAM, EPHA3, EPHA5, EPHA7, EPHB1, ERBB2, ERBB3, ERBB4, ERCC1, ERCC2, ERCC3, ERCC4, ERCC5, ERCC6, ERF, ERG, ERRFI1, ESR1, ETV1, ETV4, ETV5, ETV6, EWSR1, EXO1, EXT1, EXT2, EZH1, EZH2, FAAP100, FAAP20, FAAP24, FAH, FAN1, FANCA, FANCB, FANCC, FANCD2, FANCE, FANCF, FANCG, FANCI, FANCL, FANCM, FAS, FAT1, FBXW7, FGF19, FGF3, FGF4, FGFR1, FGFR2, FGFR3, FGFR4, FH, FIP1L1, FKBP9, FLCN, FLT1, FLT3, FLT4, FOXA1, FOXL2, FOXO1, FOXP1, FUBP1, FUS, FYN, GALNT12, GATA1, GATA2, GATA3, GATA4, GATA6, GBA1, GEN1, GLI1, GLI2, GLI3, GNA11, GNAQ, GNAS, GPC3, GPS2, GREM1, GRIN2A, GSK3B, GSTM5, H1-2, H2BC5, H3-3A, H3-3B, H3-4, H3-5, H3C10, H3C11, H3C12, H3C13, H3C2, H3C3, H3C4, H3C6, H3C7, H3C8, HABP2, HELQ, HFE, HGF, HLA-A, HLA-B, HMBS, HNF1A, HOXB13, HRAS, ICOSLG, ID3, ID4, IDH1, IDH2, IFNGR1, IGF1, IGF1R, IGF2, IKBKE, IKZF1, IKZF3, IL10, IL7R, INHA, INHBA, INPP4A, INPP4B, INPPL1, INSIG1, INSR, INSRR, IRF4, IRS1, IRS2, ITK, JAK1, JAK2, JAK3, JAZF1, JUN, KAT6A, KAT6B, KCNIP1, KCNQ1, KDM5A, KDM5C, KDM6A, KDM6B, KDR, KEAP1, KIF1B, KIT, KLF2, KLF4, KMT2A, KMT2B, KMT2C, KMT2D, KMT5A, KNSTRN, KRAS, LATS1, LATS2, LIG4, LMO1, LMO2, LMO3, LRP1B, LYN, MAF, MALT1, MAP2K1, MAP2K2, MAP2K4, MAP3K1, MAP3K13, MAPK1, MAPK3, MAPKAP1, MAX, MBD4, MCL1, MCM8, MDC1, MDM2, MDM4, MECOM, MED12, MEN1, MET, MGA, MITF, MLH1, MLH3, MPL, MRE11, MSH2, MSH3, MSH6, MSI1, MSI2, MST1, MST1R, MTA1, MTAP, MTOR, MUS81, MUTYH, MYB, MYBL1, MYC, MYCL, MYCN, MYD88, MYOD1, NAB2, NBN, NCOA2, NCOA3, NCOR1, NECTIN4, NEGR1, NEIL1, NEIL2, NEIL3, NF1, NF2, NFE2L2, NFKBIA, NFKBIE, NFKBIZ, NKX2-1, NKX3-1, NOTCH1, NOTCH2, NOTCH3, NOTCH4, NPM1, NPRL2, NPRL3, NR0B1, NR4A3, NRAS, NRG1, NSD1, NSD2, NSD3, NT5C2, NTHL1, NTRK1, NTRK2, NTRK3, NUF2, NUP93, NUTM1, OGG1, PAK1, PAK5, PALB2, PARP1, PAX5, PAXIP1, PBRM1, PDCD1, PDCD1LG2, PDGFRA, PDGFRB, PDPK1, PGBD3, PGR, PHF1, PHF6, PHOX2B, PIK3C2B, PIK3C2G, PIK3C3, PIK3CA, PIK3CB, PIK3CD, PIK3CG, PIK3R1, PIK3R2, PIK3R3, PIM1, PLCG2, PLK2, PMAIP1, PML, PMS1, PMS2, PNKP, PNRC1, POLB, POLD1, POLE, POLH, POLQ, POT1, PPARG, PPM1D, PPP2R1A, PPP4R2, PPP6C, PRAME, PRDM1, PRDM14, PREX2, PRF1, PRKAR1A, PRKCI, PRKCZ, PRKD1, PRKDC, PRKN, PRPF40B, PRPF8, PRSS1, PSMD13, PTCH1, PTEN, PTK2, PTK2B, PTP4A1, PTPN11, PTPN14, PTPRD, PTPRS, PTPRT, QKI, RAB35, RAC1, RAC2, RACK1, RAD21, RAD50, RAD51, RAD51B, RAD51C, RAD51D, RAD52, RAD54B, RAD54L, RAF1, RARA, RASA1, RB1, RBBP8, RBL2, RBM10, RECQL, RECQL4, REL, RELA, RET, RHBDF2, RHEB, RHOA, RHOH, RHOT1, RHPN2, RICTOR, RIF1, RINT1, RIT1, RNF43, RNF8, ROS1, RPA1, RPL26, RPS6KA4, RPS6KB2, RPTOR, RRAGC, RRAS, RRAS2, RSPO2, RSPO3, RTEL1, RUNX1, RUNX1T1, RXRA, RYBP, SBDS, SDHA, SDHAF2, SDHB, SDHC, SDHD, SERPINA1, SESN1, SESN2, SESN3, SETBP1, SETD2, SF1, SF3B1, SH2B3, SH2D1A, SHOC2, SHQ1, SLC25A13, SLC34A2, SLITRK6, SLX4, SMAD2, SMAD3, SMAD4, SMARCA4, SMARCB1, SMARCD1, SMARCE1, SMC1A, SMC3, SMO, SMYD3, SOCS1, SOS1, SOX17, SOX2, SOX9, SPEN, SPOP, SPRED1, SQSTM1, SRC, SRSF2, SRY, SS18, STAG1, STAG2, STAT3, STAT5A, STAT5B, STAT6, STK11, STK40, SUFU, SUZ12, SYK, TAL1, TAL2, TAP1, TAP2, TBX3, TCF3, TCF7L1, TCF7L2, TDG, TEK, TENT5C, TERT, TET1, TET2, TEX12, TFE3, TGFBR1, TGFBR2, TLR4, TLX3, TMPRSS2, TNFAIP3, TNFRSF14, TOE1, TOP1, TOPBP1, TP53, TP53BP1, TP63, TRAF2, TRAF3, TRAF7, TRIM37, TSC1, TSC2, TSHR, U2AF1, UBE2T, UIMC1, UPF1, UROD, USP28, USP8, VEGFA, VHL, VTCN1, WAS, WHR1, WRN, WT1, WWTR1, XIAP, XPA, XPC, XPO1, XRCC1, XRCC2, XRCC3, XRCC4, XRCC5, XRCC6, YAP1, YES1, YWHAE, ZFHX3, ZNF217, ZNF708, ZNRF3, ZRSR2

Column: ccr-23-1122_supp_table_2_suppst2.xlsx-GENIE-gene
Caption: Supp Table 2. ATM co-mutation enrichment analysis, in meta-analysis and within individual cohorts  Click here for additional data file
Genes (674): ABCB11, ABL1, ABRAXAS1, ACVR1, AGO2, AKT1, AKT2, AKT3, ALK, ALOX12B, AMER1, ANKRD11, APC, AR, ARAF, ARHGAP35, ARHGEF12, ARID1A, ARID1B, ARID2, ARID5B, ASXL1, ASXL2, ATM, ATR, ATRX, AURKA, AURKB, AXIN1, AXIN2, AXL, B2M, BABAM1, BABAM2, BAP1, BARD1, BBC3, BCL10, BCL11B, BCL2, BCL2L1, BCL2L11, BCL2L12, BCL6, BCOR, BCORL1, BIRC3, BLM, BMPR1A, BORCS8-MEF2B, BRAF, BRCA1, BRCA2, BRCC3, BRD3, BRD4, BRIP1, BTK, BUB1B, CADM2, CALR, CAMK1, CARD11, CARM1, CASP8, CBFA2T3, CBFB, CBL, CBLB, CCND1, CCND2, CCND3, CCNE1, CCNQ, CD274, CD276, CD58, CD79A, CD79B, CDC42, CDC73, CDH1, CDH4, CDK1, CDK12, CDK2, CDK4, CDK5, CDK6, CDK8, CDK9, CDKN1A, CDKN1B, CDKN1C, CDKN2A, CDKN2B, CDKN2C, CEBPA, CENPA, CHEK1, CHEK2, CIC, CIITA, COL7A1, COP1, CREBBP, CRKL, CRLF2, CRTC1, CRTC2, CSDE1, CSF1R, CSF3R, CTCF, CTLA4, CTNNA1, CTNNB1, CUL3, CUX1, CXCR4, CYLD, CYSLTR2, DAXX, DCLRE1C, DCUN1D1, DDB1, DDB2, DDR2, DEPDC5, DICER1, DIS3, DIS3L2, DKC1, DMC1, DMD, DNAJB1, DNMT1, DNMT3A, DNMT3B, DOCK8, DOT1L, DROSHA, DUSP4, E2F3, EED, EGFL7, EGFR, EGLN1, EIF1AX, EIF4A2, EIF4E, ELANE, ELF3, ELOC, EME1, ENG, EP300, EPAS1, EPCAM, EPHA3, EPHA5, EPHA7, EPHB1, ERBB2, ERBB3, ERBB4, ERCC1, ERCC2, ERCC3, ERCC4, ERCC5, ERCC6, ERF, ERG, ERRFI1, ESR1, ETV1, ETV4, ETV5, ETV6, EWSR1, EXO1, EXT1, EXT2, EZH1, EZH2, FAAP100, FAAP20, FAAP24, FAH, FAN1, FANCA, FANCB, FANCC, FANCD2, FANCE, FANCF, FANCG, FANCI, FANCL, FANCM, FAS, FAT1, FBXW7, FGF19, FGF3, FGF4, FGFR1, FGFR2, FGFR3, FGFR4, FH, FIP1L1, FKBP9, FLCN, FLT1, FLT3, FLT4, FOXA1, FOXL2, FOXO1, FOXP1, FSBP, FUBP1, FUS, FYN, GALNT12, GATA1, GATA2, GATA3, GATA4, GATA6, GBA1, GEN1, GLI1, GLI2, GLI3, GNA11, GNAQ, GNAS, GPC3, GPS2, GREM1, GRIN2A, GSK3B, GSTM5, H1-2, H2BC5, H3-3A, H3-3B, H3-4, H3-5, H3C10, H3C11, H3C12, H3C13, H3C2, H3C3, H3C4, H3C6, H3C7, H3C8, HABP2, HELQ, HFE, HGF, HLA-A, HLA-B, HMBS, HNF1A, HOXB13, HRAS, ICOSLG, ID3, ID4, IDH1, IDH2, IFNGR1, IGF1, IGF1R, IGF2, IKBKE, IKZF1, IKZF3, IL10, IL7R, INHA, INHBA, INPP4A, INPP4B, INPPL1, INSIG1, INSR, INSRR, IRF4, IRS1, IRS2, ITK, JAK1, JAK2, JAK3, JAZF1, JUN, KAT6A, KAT6B, KCNIP1, KCNQ1, KDM5A, KDM5C, KDM6A, KDM6B, KDR, KEAP1, KIF1B, KIT, KLF2, KLF4, KLLN, KMT2A, KMT2B, KMT2C, KMT2D, KMT5A, KNSTRN, KRAS, LATS1, LATS2, LIG4, LMO1, LMO2, LMO3, LYN, MAF, MAFB, MALT1, MAP2K1, MAP2K2, MAP2K4, MAP3K1, MAP3K13, MAPK1, MAPK3, MAPKAP1, MAX, MBD4, MCL1, MCM8, MDC1, MDM2, MDM4, MECOM, MED12, MEN1, MET, MGA, MITF, MLH1, MLH3, MPL, MRE11, MSH2, MSH3, MSH6, MSI1, MSI2, MST1, MST1R, MTA1, MTAP, MTOR, MUS81, MUTYH, MYB, MYBL1, MYC, MYCL, MYCN, MYD88, MYOD1, NAB2, NBN, NCOA2, NCOA3, NCOR1, NECTIN4, NEGR1, NEIL1, NEIL2, NEIL3, NF1, NF2, NFE2L2, NFKBIA, NFKBIE, NFKBIZ, NKX2-1, NKX3-1, NOTCH1, NOTCH2, NOTCH3, NOTCH4, NPM1, NPRL2, NPRL3, NR0B1, NR4A3, NRAS, NRG1, NSD1, NSD2, NSD3, NT5C2, NTHL1, NTRK1, NTRK2, NTRK3, NUF2, NUP93, NUTM1, OGG1, PAK1, PAK5, PALB2, PARP1, PAX5, PAXIP1, PBRM1, PDCD1, PDCD1LG2, PDGFRA, PDGFRB, PDPK1, PGBD3, PGR, PHF1, PHF6, PHOX2B, PIK3C2B, PIK3C2G, PIK3C3, PIK3CA, PIK3CB, PIK3CD, PIK3CG, PIK3R1, PIK3R2, PIK3R3, PIM1, PLCG2, PLK2, PMAIP1, PML, PMS1, PMS2, PNKP, PNRC1, POLB, POLD1, POLE, POLH, POLQ, POT1, PPARG, PPM1D, PPP2R1A, PPP4R2, PPP6C, PRAME, PRDM1, PRDM14, PREX2, PRF1, PRKAR1A, PRKCI, PRKCZ, PRKD1, PRKDC, PRKN, PRPF40B, PRPF8, PRSS1, PSMD13, PTCH1, PTEN, PTK2, PTK2B, PTP4A1, PTPN11, PTPN14, PTPRD, PTPRS, PTPRT, QKI, RAB35, RAC1, RAC2, RACK1, RAD21, RAD50, RAD51, RAD51B, RAD51C, RAD51D, RAD52, RAD54B, RAD54L, RAF1, RARA, RASA1, RB1, RBBP8, RBL2, RBM10, RECQL, RECQL4, REL, RELA, RET, RHBDF2, RHEB, RHOA, RHOH, RHOT1, RHPN2, RICTOR, RIF1, RINT1, RIT1, RNF43, RNF8, ROS1, RPA1, RPL26, RPS6KA4, RPS6KB2, RPTOR, RRAGC, RRAS, RRAS2, RSPO2, RSPO3, RTEL1, RUNX1, RUNX1T1, RXRA, RYBP, SBDS, SDHA, SDHAF2, SDHB, SDHC, SDHD, SERPINA1, SESN1, SESN2, SESN3, SETBP1, SETD2, SF1, SF3B1, SH2B3, SH2D1A, SHOC2, SHQ1, SLC25A13, SLC34A2, SLITRK6, SLX1A, SLX4, SMAD2, SMAD3, SMAD4, SMARCA4, SMARCB1, SMARCD1, SMARCE1, SMC1A, SMC3, SMO, SMYD3, SOCS1, SOS1, SOX17, SOX2, SOX9, SPEN, SPOP, SPRED1, SQSTM1, SRC, SRSF2, SRY, SS18, STAG1, STAG2, STAT3, STAT5A, STAT5B, STAT6, STK11, STK40, SUFU, SUZ12, SYK, TAL1, TAL2, TAP1, TAP2, TBX3, TCF3, TCF7L1, TCF7L2, TDG, TEK, TENT5C, TERT, TET1, TET2, TEX12, TFE3, TGFBR1, TGFBR2, TLR4, TLX3, TMEM127, TMPRSS2, TNFAIP3, TNFRSF14, TOE1, TOP1, TOPBP1, TP53, TP53BP1, TP63, TRAF2, TRAF3, TRAF7, TRIM37, TSC1, TSC2, TSHR, U2AF1, UBE2T, UIMC1, UPF1, UROD, USP28, USP8, VEGFA, VHL, VTCN1, WAS, WHR1, WRN, WT1, WWTR1, XIAP, XPA, XPC, XPO1, XRCC1, XRCC2, XRCC3, XRCC4, XRCC5, XRCC6, YAP1, YES1, YWHAE, ZFHX3, ZNF217, ZNF708, ZNRF3, ZRSR2

Column: ccr-23-1122_supp_table_2_suppst2.xlsx-FH-FMI_CGBD-gene
Caption: Supp Table 2. ATM co-mutation enrichment analysis, in meta-analysis and within individual cohorts  Click here for additional data file
Genes (358): ABL1, ABL2, ACVR1B, AKT1, AKT2, AKT3, ALK, AMER1, APC, AR, ARAF, ARFRP1, ARID1A, ARID1B, ARID2, ASXL1, ATR, ATRX, AURKA, AURKB, AXIN1, AXL, BACH1, BAP1, BARD1, BCL2, BCL2A1, BCL2L1, BCL2L2, BCL6, BCOR, BCORL1, BCR, BLM, BRAF, BRCA1, BRCA2, BRD4, BRIP1, BTK, CALR, CARD11, CASP8, CBFB, CBL, CCND1, CCND2, CCND3, CCNE1, CD22, CD274, CD70, CD74, CD79A, CD79B, CDC73, CDH1, CDH2, CDK12, CDK4, CDK6, CDK8, CDKN1A, CDKN1B, CDKN2A, CDKN2B, CDKN2C, CEBPA, CHD2, CHD4, CHEK1, CHEK2, CHUK, CIC, CREBBP, CRKL, CSF1R, CSF3R, CTCF, CTNNA1, CTNNB1, CUL3, CUL4A, CXCR4, CYLD, CYP17A1, DAXX, DDR1, DDR2, DICER1, DIS3, DNMT3A, DOT1L, EED, EGFR, EMSY, EP300, EPHA3, EPHA5, EPHA6, EPHB1, EPHB4, EPHB6, ERBB2, ERBB3, ERBB4, ERCC4, ERRFI1, ESR1, ETV6, EZH2, EZR, FANCA, FANCC, FANCD2, FANCF, FANCG, FANCL, FANCM, FAS, FAT1, FAT3, FBXW7, FGF10, FGF12, FGF19, FGF23, FGF3, FGF4, FGF6, FGFR1, FGFR2, FGFR3, FGFR4, FH, FLCN, FLT1, FLT3, FLT4, FOXP1, FRS2, FUBP1, GABRA6, GATA1, GATA2, GATA3, GATA4, GATA6, GEN1, GID4, GLI1, GNA11, GNA13, GNAQ, GNAS, GRIN2A, GRM3, GSK3B, HGF, HNF1A, HRAS, HSD3B1, ID3, IDH1, IDH2, IGF1, IGF1R, IGF2, IGF2R, IKBKE, IKZF1, IL7R, INHBA, INPP4B, IRF2, IRS2, JAK1, JAK2, JAK3, JUN, KAT6A, KDM5A, KDM5C, KDM6A, KDR, KEAP1, KEL, KIT, KLHL6, KMT2A, KMT2C, KMT2D, KRAS, LRP1B, LTK, LYN, LZTR1, MAGI2, MAP2K1, MAP2K2, MAP2K4, MAP3K1, MAP3K13, MAPK1, MCL1, MDM2, MDM4, MED12, MEF2B, MEN1, MERTK, MET, MITF, MLH1, MPL, MRE11, MSH2, MSH3, MSH6, MST1R, MTAP, MTOR, MUTYH, MYC, MYCL, MYCN, MYD88, NBN, NCOR1, NF1, NF2, NFE2L2, NFKBIA, NKX2-1, NOTCH1, NOTCH2, NOTCH3, NOTCH4, NPM1, NRAS, NSD1, NSD2, NSD3, NT5C2, NTRK1, NTRK3, NUDT1, NUP93, P2RY8, PAK5, PALB2, PARP1, PARP4, PAX5, PBRM1, PDCD1LG2, PDGFRA, PDGFRB, PIK3C2B, PIK3C2G, PIK3CA, PIK3CB, PIK3CG, PIK3R1, PIK3R2, PIM1, PLCG2, PMS2, POLD1, POLE, PPP2R1A, PRDM1, PREX2, PRKAR1A, PRKCI, PRKDC, PRKN, PRSS1, PRSS8, PTCH1, PTCH2, PTEN, PTPN11, PTPRD, PTPRO, QKI, RAC1, RAD21, RAD50, RAD51, RAD51B, RAD51C, RAD51D, RAD54L, RAF1, RANBP2, RARA, RB1, RBM10, REL, RET, RICTOR, RNF43, ROS1, RPTOR, RUNX1, RUNX1T1, SDHA, SDHB, SDHC, SDHD, SETD2, SF3B1, SGK1, SH2B3, SLIT2, SMAD2, SMAD4, SMARCA4, SMARCB1, SMARCD1, SMO, SOX2, SOX9, SPEN, SPOP, SPTA1, SRC, STAG2, STAT3, STK11, SUFU, TAF1, TBX3, TEK, TERT, TET2, TGFBR2, TIPARP, TMPRSS2, TNFAIP3, TNFRSF14, TNKS2, TOP1, TOP2A, TP53, TRRAP, TSC1, TSC2, U2AF1, VEGFA, VHL, WT1, XPO1, XRCC2, XRCC3, ZNF217, ZNF703

Column: ccr-23-1122_supp_table_2_suppst2.xlsx-GEMINI-gene
Caption: Supp Table 2. ATM co-mutation enrichment analysis, in meta-analysis and within individual cohorts  Click here for additional data file
Genes (205): ABL1, ACVR2A, ADAMTS20, ADGRB3, ADGRL3, AKT1, AKT2, AKT3, ALK, APC, AR, ARAF, ARID1A, ATR, ATRX, AXL, BAP1, BCL9, BIRC2, BRAF, BRCA1, BRCA2, BTK, CBL, CCND1, CCND2, CCND3, CCNE1, CDH1, CDH20, CDH5, CDK12, CDK2, CDK4, CDK6, CDKN1B, CDKN2A, CDKN2B, CHEK1, CHEK2, CILK1, CREBBP, CSF1R, CSMD3, CTNNB1, DCC, DDR2, DNMT3A, DPYD, DST, EGFR, EP400, EPHA7, EPHB1, ERBB2, ERBB3, ERBB4, ERG, ESR1, EZH2, FANCA, FANCD2, FANCI, FBXW7, FGF19, FGF3, FGFR1, FGFR2, FGFR3, FGFR4, FLI1, FLT3, FOXL2, GAS6, GATA2, GATA3, GNA11, GNAQ, GNAS, H3C2, HNF1A, HRAS, IDH1, IDH2, IGF1R, IKBKB, ITGA9, ITGB3, JAK1, JAK2, JAK3, KAT6A, KDR, KEAP1, KIT, KMT2A, KNSTRN, KRAS, LRP1B, MAP2K1, MAP2K2, MAP2K4, MAPK1, MAPK3, MAX, MCL1, MDM2, MDM4, MED12, MET, MLH1, MMP2, MPL, MRE11, MSH2, MSH6, MTOR, MTR, MUTYH, MYC, MYCL, MYCN, MYD88, MYO18A, NBN, NCOA2, NF1, NF2, NFE2L2, NOTCH1, NOTCH2, NOTCH3, NRAS, NSD1, NTRK1, NTRK2, NTRK3, PALB2, PDGFRA, PDGFRB, PIK3C2B, PIK3CA, PIK3CB, PIK3CG, PIK3R1, PMS2, PNP, POLE, POT1, PPARG, PPP2R1A, PTCH1, PTEN, PTGS2, PTPN11, PTPRD, PTPRT, RAC1, RAD50, RAD51, RAD51B, RAD51C, RAD51D, RAF1, RB1, RET, RHEB, RHOA, RICTOR, RNF213, RNF43, ROS1, RUNX1T1, SAMD9, SETD2, SF3B1, SLX4, SMAD2, SMAD4, SMARCA4, SMARCB1, SMO, SMUG1, SOX2, SPOP, SRC, STAT3, STK11, SYNE1, TAF1L, TCF7L1, TERT, TET2, TOP1, TP53, TPR, TSC1, TSC2, TSHR, U2AF1, UBR5, UGT1A1, USP9X, VHL, WT1

Column: ccr-23-1122_supp_table_2_suppst2.xlsx-ICON-gene
Caption: Supp Table 2. ATM co-mutation enrichment analysis, in meta-analysis and within individual cohorts  Click here for additional data file
Genes (479): ABCB11, ABL1, ABRAXAS1, ACVR1, AGO2, AKT3, ALK, AMER1, ANKRD11, APC, AR, ARHGAP35, ARHGEF12, ARID1A, ARID1B, ARID2, ARID5B, ASXL1, ASXL2, ATM, ATR, ATRX, AURKA, AXIN1, AXIN2, AXL, B2M, BABAM1, BABAM2, BAP1, BCL11B, BCL6, BCOR, BCORL1, BIRC3, BLM, BMPR1A, BRAF, BRCA1, BRCA2, BRCC3, BRD3, BRD4, BRIP1, BTK, CADM2, CALR, CARD11, CARM1, CBL, CBLB, CCND1, CCNQ, CD276, CD58, CD79A, CDC73, CDH1, CDH4, CDK1, CDK12, CDK8, CDKN1B, CDKN1C, CDKN2A, CDKN2B, CEBPA, CHEK2, CIITA, COL7A1, COP1, CREBBP, CRTC1, CSDE1, CSF1R, CSF3R, CTCF, CTNNA1, CUL3, CUX1, CXCR4, CYLD, CYSLTR2, DAXX, DDB2, DDR2, DEPDC5, DICER1, DIS3, DIS3L2, DKC1, DMC1, DMD, DNAJB1, DNMT1, DNMT3A, DNMT3B, DOCK8, DOT1L, DROSHA, E2F3, EGFR, EIF4A2, EME1, ENG, EP300, EPAS1, EPCAM, EPHA3, EPHA5, EPHA7, EPHB1, ERBB2, ERBB4, ERCC2, ERCC4, ERCC6, ERF, ESR1, ETV1, ETV5, EWSR1, EXO1, EXT1, EZH1, EZH2, FAAP100, FAAP20, FANCA, FANCB, FANCD2, FANCE, FANCF, FANCI, FANCM, FAS, FAT1, FBXW7, FGF19, FGFR1, FGFR2, FGFR3, FGFR4, FH, FIP1L1, FKBP9, FLCN, FLT1, FLT3, FLT4, FOXL2, FOXO1, FOXP1, FUS, GALNT12, GATA1, GATA2, GATA3, GATA6, GBA1, GEN1, GLI1, GLI2, GLI3, GNAQ, GNAS, GPC3, GRIN2A, GSK3B, GSTM5, H1-2, H2BC5, H3-4, H3C2, H3C3, H3C6, H3C8, HABP2, HELQ, HFE, HGF, HLA-B, HNF1A, HOXB13, ICOSLG, IFNGR1, IKBKE, IKZF1, IKZF3, IL7R, INHA, INHBA, INPP4A, INPP4B, INPPL1, INSIG1, INSR, INSRR, IRS1, IRS2, ITK, JAK1, JAK2, JAK3, JAZF1, KAT6A, KCNIP1, KCNQ1, KDM5A, KDM5C, KDM6A, KDM6B, KDR, KEAP1, KIF1B, KIT, KLF4, KMT2A, KMT2B, KMT2C, KMT2D, KNSTRN, KRAS, LATS1, LATS2, LIG4, LMO3, LYN, MAF, MALT1, MAP2K1, MAP2K2, MAP2K4, MAP3K1, MAPK3, MAPKAP1, MAX, MBD4, MCL1, MDM4, MECOM, MED12, MEN1, MET, MGA, MITF, MLH1, MLH3, MPL, MSH2, MSH6, MSI2, MST1R, MTA1, MTOR, MUTYH, MYB, MYBL1, MYCN, MYD88, MYOD1, NAB2, NBN, NCOA2, NCOA3, NCOR1, NECTIN4, NEGR1, NEIL1, NEIL2, NEIL3, NF1, NF2, NFE2L2, NFKBIE, NKX2-1, NKX3-1, NOTCH1, NOTCH2, NOTCH3, NOTCH4, NPRL2, NR0B1, NR4A3, NRAS, NRG1, NSD1, NSD2, NSD3, NTRK1, NTRK2, NTRK3, NUF2, NUP93, NUTM1, PAK1, PAK5, PALB2, PARP1, PAX5, PAXIP1, PBRM1, PDGFRA, PDGFRB, PGR, PHOX2B, PIK3C2B, PIK3C2G, PIK3C3, PIK3CA, PIK3CB, PIK3CG, PIK3R1, PIM1, PLCG2, PLK2, PML, PMS1, PMS2, PNKP, PNRC1, POLD1, POLE, POLH, POLQ, POT1, PPARG, PPP2R1A, PPP6C, PRAME, PRDM1, PREX2, PRKAR1A, PRKCI, PRKD1, PRKDC, PRKN, PRPF40B, PRPF8, PRSS1, PTCH1, PTEN, PTK2, PTK2B, PTP4A1, PTPN14, PTPRD, PTPRS, PTPRT, QKI, RAD21, RAD51D, RAD52, RAD54B, RAD54L, RARA, RASA1, RB1, RBBP8, RBL2, RBM10, RECQL4, REL, RELA, RET, RHBDF2, RHOA, RHOH, RHPN2, RICTOR, RIF1, RINT1, RIT1, RNF43, ROS1, RPS6KA4, RPTOR, RRAGC, RRAS, RRAS2, RSPO2, RTEL1, RUNX1T1, RXRA, SBDS, SDHA, SDHAF2, SERPINA1, SESN2, SETBP1, SETD2, SF3B1, SHQ1, SLC25A13, SLC34A2, SLITRK6, SLX4, SMAD2, SMAD3, SMAD4, SMARCA4, SMARCB1, SMARCD1, SMC1A, SMC3, SMO, SMYD3, SOS1, SOX17, SOX2, SOX9, SPEN, SPOP, SPRED1, SQSTM1, SRC, SRY, SS18, STAG1, STAG2, STAT3, STAT5A, STAT5B, STAT6, STK11, SUZ12, SYK, TAP1, TBX3, TCF3, TCF7L2, TDG, TENT5C, TERT, TET1, TET2, TEX12, TGFBR1, TGFBR2, TLR4, TLX3, TMPRSS2, TNFAIP3, TNFRSF14, TOP1, TOPBP1, TP53, TP53BP1, TP63, TRAF2, TRAF3, TRAF7, TSC1, TSC2, TSHR, U2AF1, UPF1, USP28, USP8, VEGFA, VHL, VTCN1, WAS, WRN, WT1, WWTR1, XIAP, XPC, XPO1, XRCC2, XRCC3, XRCC4, XRCC6, YES1, YWHAE, ZFHX3, ZNF708, ZNRF3, ZRSR2

Column: ccr-23-1122_supp_table_2_suppst2.xlsx-TCGA-gene
Caption: Supp Table 2. ATM co-mutation enrichment analysis, in meta-analysis and within individual cohorts  Click here for additional data file
Genes (666): ABCB11, ABL1, ABRAXAS1, ACVR1, AGO2, AKT1, AKT2, AKT3, ALK, ALOX12B, AMER1, ANKRD11, APC, AR, ARAF, ARHGAP35, ARHGEF12, ARID1A, ARID1B, ARID2, ARID5B, ASXL1, ASXL2, ATM, ATR, ATRX, AURKA, AURKB, AXIN1, AXIN2, AXL, B2M, BABAM1, BABAM2, BAP1, BARD1, BBC3, BCL10, BCL11B, BCL2, BCL2L1, BCL2L11, BCL2L12, BCL6, BCOR, BCORL1, BIRC3, BLM, BMPR1A, BRAF, BRCA1, BRCA2, BRCC3, BRD3, BRD4, BRIP1, BTK, BUB1B, CADM2, CALR, CAMK1, CARD11, CARM1, CASP8, CBFA2T3, CBFB, CBL, CBLB, CCND1, CCND2, CCND3, CCNE1, CCNQ, CD274, CD276, CD58, CD79A, CD79B, CDC42, CDC73, CDH1, CDH4, CDK1, CDK12, CDK2, CDK4, CDK5, CDK6, CDK8, CDK9, CDKN1A, CDKN1B, CDKN2A, CDKN2B, CDKN2C, CEBPA, CENPA, CHEK1, CHEK2, CIC, CIITA, COL7A1, COP1, CREBBP, CRKL, CRLF2, CRTC1, CRTC2, CSDE1, CSF1R, CSF3R, CTCF, CTLA4, CTNNA1, CTNNB1, CUL3, CUX1, CXCR4, CYLD, CYSLTR2, DAXX, DCLRE1C, DCUN1D1, DDB1, DDB2, DDR2, DEPDC5, DICER1, DIS3, DIS3L2, DKC1, DMC1, DMD, DNAJB1, DNMT1, DNMT3A, DNMT3B, DOCK8, DOT1L, DROSHA, DUSP4, E2F3, EED, EGFR, EGLN1, EIF1AX, EIF4A2, EIF4E, ELANE, ELF3, ELOC, EME1, ENG, EP300, EPAS1, EPCAM, EPHA3, EPHA5, EPHA7, EPHB1, ERBB2, ERBB3, ERBB4, ERCC1, ERCC2, ERCC3, ERCC4, ERCC5, ERCC6, ERF, ERG, ERRFI1, ESR1, ETV1, ETV4, ETV5, ETV6, EWSR1, EXO1, EXT1, EXT2, EZH1, EZH2, FAAP100, FAAP20, FAAP24, FAH, FAN1, FANCA, FANCB, FANCC, FANCD2, FANCE, FANCF, FANCG, FANCI, FANCL, FANCM, FAS, FAT1, FBXW7, FGF19, FGF3, FGF4, FGFR1, FGFR2, FGFR3, FGFR4, FH, FIP1L1, FKBP9, FLCN, FLT1, FLT3, FLT4, FOXA1, FOXL2, FOXO1, FOXP1, FUBP1, FUS, FYN, GALNT12, GATA1, GATA2, GATA3, GATA4, GATA6, GBA1, GEN1, GLI1, GLI2, GLI3, GNA11, GNAQ, GNAS, GPC3, GPS2, GREM1, GRIN2A, GSK3B, GSTM5, H1-2, H2BC5, H3-3A, H3-3B, H3-4, H3-5, H3C10, H3C11, H3C12, H3C13, H3C2, H3C3, H3C4, H3C6, H3C7, H3C8, HABP2, HELQ, HFE, HGF, HLA-A, HLA-B, HMBS, HNF1A, HOXB13, HRAS, ICOSLG, ID3, ID4, IDH1, IDH2, IFNGR1, IGF1, IGF1R, IGF2, IKBKE, IKZF1, IKZF3, IL10, IL7R, INHA, INHBA, INPP4A, INPP4B, INPPL1, INSIG1, INSR, INSRR, IRF4, IRS1, IRS2, ITK, JAK1, JAK2, JAK3, JAZF1, JUN, KAT6A, KAT6B, KCNIP1, KCNQ1, KDM5A, KDM5C, KDM6A, KDM6B, KDR, KEAP1, KIF1B, KIT, KLF2, KLF4, KMT2A, KMT2B, KMT2C, KMT2D, KMT5A, KNSTRN, KRAS, LATS1, LATS2, LIG4, LMO1, LMO2, LMO3, LYN, MAF, MALT1, MAP2K1, MAP2K2, MAP2K4, MAP3K1, MAP3K13, MAPK1, MAPK3, MAPKAP1, MAX, MBD4, MCL1, MCM8, MDC1, MDM2, MDM4, MECOM, MED12, MEN1, MET, MGA, MITF, MLH1, MLH3, MPL, MRE11, MSH2, MSH3, MSH6, MSI1, MSI2, MST1, MST1R, MTA1, MTAP, MTOR, MUS81, MUTYH, MYB, MYBL1, MYC, MYCL, MYCN, MYD88, MYOD1, NAB2, NBN, NCOA2, NCOA3, NCOR1, NECTIN4, NEGR1, NEIL1, NEIL2, NEIL3, NF1, NF2, NFE2L2, NFKBIA, NFKBIE, NFKBIZ, NKX2-1, NKX3-1, NOTCH1, NOTCH2, NOTCH3, NOTCH4, NPM1, NPRL2, NPRL3, NR0B1, NR4A3, NRAS, NRG1, NSD1, NSD2, NSD3, NT5C2, NTHL1, NTRK1, NTRK2, NTRK3, NUF2, NUP93, NUTM1, OGG1, PAK1, PAK5, PALB2, PARP1, PAX5, PAXIP1, PBRM1, PDCD1, PDCD1LG2, PDGFRA, PDGFRB, PDPK1, PGBD3, PGR, PHF1, PHF6, PHOX2B, PIK3C2B, PIK3C2G, PIK3C3, PIK3CA, PIK3CB, PIK3CD, PIK3CG, PIK3R1, PIK3R2, PIK3R3, PIM1, PLCG2, PLK2, PMAIP1, PML, PMS1, PMS2, PNKP, PNRC1, POLB, POLD1, POLE, POLH, POLQ, POT1, PPARG, PPM1D, PPP2R1A, PPP4R2, PPP6C, PRAME, PRDM1, PRDM14, PREX2, PRF1, PRKAR1A, PRKCI, PRKCZ, PRKD1, PRKDC, PRKN, PRPF40B, PRPF8, PRSS1, PSMD13, PTCH1, PTEN, PTK2, PTK2B, PTP4A1, PTPN11, PTPN14, PTPRD, PTPRS, PTPRT, QKI, RAB35, RAC1, RAC2, RACK1, RAD21, RAD50, RAD51, RAD51B, RAD51C, RAD51D, RAD52, RAD54B, RAD54L, RAF1, RARA, RASA1, RB1, RBBP8, RBL2, RBM10, RECQL, RECQL4, REL, RELA, RET, RHBDF2, RHEB, RHOA, RHOH, RHOT1, RHPN2, RICTOR, RIF1, RINT1, RIT1, RNF43, RNF8, ROS1, RPA1, RPL26, RPS6KA4, RPS6KB2, RPTOR, RRAGC, RRAS, RRAS2, RSPO2, RSPO3, RTEL1, RUNX1, RUNX1T1, RXRA, RYBP, SBDS, SDHA, SDHAF2, SDHB, SDHC, SDHD, SERPINA1, SESN1, SESN2, SESN3, SETBP1, SETD2, SF1, SF3B1, SH2B3, SH2D1A, SHOC2, SHQ1, SLC25A13, SLC34A2, SLITRK6, SLX4, SMAD2, SMAD3, SMAD4, SMARCA4, SMARCB1, SMARCD1, SMARCE1, SMC1A, SMC3, SMO, SMYD3, SOCS1, SOS1, SOX17, SOX2, SOX9, SPEN, SPOP, SPRED1, SQSTM1, SRC, SRSF2, SRY, SS18, STAG1, STAG2, STAT3, STAT5A, STAT5B, STAT6, STK11, STK40, SUFU, SUZ12, SYK, TAL1, TAL2, TAP1, TAP2, TBX3, TCF3, TCF7L1, TCF7L2, TDG, TEK, TENT5C, TERT, TET1, TET2, TEX12, TFE3, TGFBR1, TGFBR2, TLR4, TLX3, TMPRSS2, TNFAIP3, TNFRSF14, TOE1, TOP1, TOPBP1, TP53, TP53BP1, TP63, TRAF2, TRAF3, TRAF7, TRIM37, TSC1, TSC2, TSHR, U2AF1, UBE2T, UIMC1, UPF1, UROD, USP28, USP8, VEGFA, VHL, VTCN1, WAS, WHR1, WRN, WT1, WWTR1, XIAP, XPA, XPC, XPO1, XRCC1, XRCC2, XRCC3, XRCC4, XRCC5, XRCC6, YAP1, YES1, YWHAE, ZFHX3, ZNF217, ZNF708, ZNRF3, ZRSR2
